Paper: PMC10029038
Source: Rummagene, which extracts columns of genes from supplementary tables. Genes are given as human symbols even where the study used another organism, and not in the table's order.

Column: media-1.xlsx-S11_SV_Breakpoints-partner
Caption: novo DLBCL treated with front line R-CHOP(-like) therapy that experienced DLBCL progression or relapse (**Table S1**)
Genes (15): EIF4A2, BCL2L11, DMD, RHOH, BCL6, MBNL1, IGL, H2BC12, PAX5, BACH2, IGH, IRAG2, ST6GAL1, PRAG1, IGK

Column: media-1.xlsx-S14_Trunk_Variants-Hugo_Symbol
Caption: novo DLBCL treated with front line R-CHOP(-like) therapy that experienced DLBCL progression or relapse (**Table S1**)
Genes (189): MTOR, BCL11A, H1-5, NFKBIE, NOTCH1, BCL6, ST6GAL1, NCOR1, SGK1, NOTCH2, MGA, EEF1A1, TLR2, RFTN1, DTX1, CHST2, TBL1XR1, LYN, DOCK1, ZNF423, ARID1A, DUSP2, MEF2C, MEF2B, HNRNPU, KLHL14, EP300, BCL10, CHD8, BCL2, IRF8, SOCS1, ACTB, NCOR2, RHOA, IRF4, H1-3, PRKDC, HLA-A, SPEN, HNRNPD, ID3, PTPN1, IL4R, TP53, BCR, PIM2, STAT6, JUNB, SIN3A, GNAS, GNAI2, PIK3CD, TNFRSF14, EZH2, P2RY8, H2AC17, CBLB, KMT2D, CHD1, CIITA, BCL7A, BACH2, CD79B, HLA-C, TCL1A, ZFAT, MSH2, KRAS, JAK3, H2BC12, CARD11, SERPINA9, EBF1, FOXO1, B2M, WEE1, PTPRD, MYO1E, GNA13, SMARCA4, ZNF292, TMSB4X, ATR, ZEB2, TNFAIP3, IKBKB, TOX, PCLO, FUBP1, SETD5, PTPN6, DAZAP1, LTB, FAS, UNC5C, H2AC6, TGFBR2, CD83, IKZF3, OSBPL10, S1PR2, NFKB2, MYD88, UNC5D, CD58, ARID5B, MCL1, CD274, CD36, PRKCB, NFKBIA, ZBTB7A, PRDM1, TET2, VPS13B, NOL9, ZNF608, PTEN, MYC, H3C2, NLRP8, HNRNPH1, BTK, CCND3, BRINP3, GABRA2, XPO1, H1-2, WAC, RRAGC, TRRAP, H2BC21, PIK3R1, KLHL6, PIM1, BTG2, POU2F2, LPP, IL6, MPEG1, MECOM, CREBBP, PPP1R9B, BTG1, KLF2, DNMT3A, ETV6, POU2AF1, ARID1B, PAX5, FBXO11, CXCR4, HLA-DMB, NFKBIZ, SETD1B, RFX7, CD70, DDX3X, BLK, RHOH, BIRC6, UBR5, ATM, STAT3, ZFP36L1, MARK1, CRIP1, NF1, IL16, ETS1, KMT2C, CDKN2A, CDC73, IRF1, ITPKB, GRB2, BRAF, H1-4, TRIP12, ZC3H12A, TAF1, GRHPR, HLA-B, RB1, YY1, FOXC1, RUNX1, IGLL5

Column: media-1.xlsx-S15_Convergent_variants-Hugo_Symbol
Caption: novo DLBCL treated with front line R-CHOP(-like) therapy that experienced DLBCL progression or relapse (**Table S1**)
Genes (36): IRF8, KLHL6, H1-5, HLA-A, CD70, B2M, MYC, PIM1, ETS1, NCOR2, STAT3, CHST2, TCL1A, MCL1, BTG1, TMSB4X, ETV6, KMT2D, TNFRSF14, EBF1, TET2, FOXO1, H3C2, BCL2, IGLL5, LTB, BCL7A, SOCS1, ACTB, CARD11, KLF2, SGK1, BTG2, MPEG1, H2BC12, HLA-C

Column: nihpp-2023.03.06.23286584v1.pdf-2-Unnamed_1
Genes (13): IRF8, CREBBP, SETD1B, TNFAIP3, TBL1XR1, BTG2, CD79B, TNFRSF14, ARID1A, BCL2, SOCS1, MEF2B, KMT2D

Column: nihpp-2023.03.06.23286584v1.pdf-6-SETD1B
Genes (16): DUSP2, NOTCH1, ACTB, KLHL14, KLF2, PIM1, TNFAIP3, ITPKB, CD70, BTG1, BCL6, ETV6, ETS1, ARID1A, NOTCH2, EP300
